Paper: PMC13618168
Source: Rummagene, which extracts columns of genes from supplementary tables. Genes are given as human symbols even where the study used another organism, and not in the table's order.

Column: ADVS-9999-e77536-s001.xlsx-Table_S4-Table_S4_Palmitoylated_proteins_indentified_in_GBM_and_GSCs
Genes (119): ABAT, ACADL, ACO2, ACTB, ACTC1, AHCY, AKR1C3, ALAD, ALDH1A1, ALDH5A1, ALDH6A1, ALDH7A1, ALDH9A1, ALDOC, ANKEF1, ANXA2, ASAH1, ATP1A2, ATP5F1B, CA1, CAMK2A, CCT2, CCT8, CKB, CLTC, CRMP1, CRYL1, DBN1, DCD, DDAH1, DLAT, DPYSL2, DPYSL3, DSTN, ECH1, ECHS1, EEF1A1, EEF1G, ETFB, FAM184A, FHL1, GDI1, GGCT, GLUD1, GLUL, GNAO1, GNB1, GSTP1, H1-3, H4C1, HK1, HNRNPD, HSP90AA1, KLHL26, KRT6B, LDHA, LDHB, LMNA, MBP, MCCC1, MDH1, MDH2, NCF4, NDRG2, PC, PCBP1, PDHA1, PFKM, PFN2, PGK1, PHGDH, PHYHIPL, PIEZO2, PKM, PLP1, PON2, PPP1CA, PRDX2, PRKRA, PSAT1, PURA, PYGB, QDPR, RAB14, RAB2A, RNH1, RPL11, RPL18, RPL6, RPS27A, RPS3, RPS6, S100A8, SCGB1D2, SCRN1, SEPTIN5, SEPTIN8, SLC1A2, SLC25A4, SLC25A5, SORD, ST13, TALDO1, TKT, TPI1, TUBA1A, TUBA4A, TUBB, TUBB3, TUBB4A, VCP, VDAC1, VDAC2, VDAC3, WDR1, XRCC5, YWHAE, YWHAG, YWHAZ

Column: ADVS-9999-e77536-s001.xlsx-Table_S4-Unnamed_1
Genes (85): ACO2, ALDH6A1, ALDOC, ARF3, ATP1A1, ATP1A2, ATP1A3, ATP5F1B, ATP6V1A, CKB, CLTC, CLU, CRMP1, CRYAA, CS, CTSD, CYCS, DIRAS2, DLD, DNM1, EFCAB5, EPB41L3, GAP43, GAPDHS, GDA, GDI1, GGCT, GLUD1, GLUL, GNAO1, GNB1, GOT1, GPM6A, HK1, HSP90AB1, HSPA9, INA, LDHA, LYZ, MAP4, MAT2A, MDH2, MGRN1, MROH6, MT-CO2, NEFL, NSF, PACSIN1, PC, PDIA3, PGK1, PKM, PPIA, PPP2CB, PRDX2, PRDX4, PRRT2, QDPR, RAB12, RAP1B, RPL13, RYR3, SEPTIN2, SEPTIN8, SIRT2, SLC1A2, SLC25A5, STXBP1, TALDO1, TF, THY1, TPI1, TUBA1A, TUBA4A, TUBB2A, TUBB3, TUBB4A, UCHL1, UQCRC2, VDAC1, VDAC3, YWHAE, YWHAH, YWHAQ, ZDHHC11B

Column: ADVS-9999-e77536-s001.xlsx-Table_S4-Unnamed_2
Genes (34): ACO2, ALDH6A1, ALDOC, ATP1A2, ATP5F1B, CKB, CLTC, CRMP1, GDI1, GGCT, GLUD1, GLUL, GNAO1, GNB1, HK1, LDHA, MDH2, PC, PGK1, PKM, PRDX2, QDPR, SEPTIN8, SLC1A2, SLC25A5, TALDO1, TPI1, TUBA1A, TUBA4A, TUBB3, TUBB4A, VDAC1, VDAC3, YWHAE

Column: ADVS-9999-e77536-s001.xlsx-Table_S5-Table_S5_Identification_of_ZDHHC12_interacting_proteins
Genes (268): ABCB1, ABCF1, ACTA1, ACTB, ACTR2, ACTR3, AHCY, ALB, ALDH5A1, ALDOA, ANXA2, AP2A1, ARF4, ARG1, ARPC1B, ASH1L, ASPH, ASPRV1, ATAD3A, ATP1A1, ATP5F1A, ATP5F1B, ATP5F1C, ATP5PO, AZGP1, BLMH, CALML5, CAPZA2, CAPZB, CASP14, CAT, CCT6A, CDSN, CERS2, CHCHD3, CKAP4, CLIC1, CLPX, CNP, CORO2B, CPS1, CS, CSE1L, CSNK2A1, CSTA, CTSD, CTTN, CYC1, DCD, DDOST, DDX1, DDX17, DDX3X, DDX5, DHX15, DHX9, DIRAS2, DNAJA1, DSC1, DSG1, DSP, EEF1A1, EEF1G, EIF2S2, EIF4A1, ELAVL1, ENO1, ERLIN2, ESYT1, ETFA, FLG, FLG2, FLII, FLNA, FUS, FXR1, GAPDH, GAPDHS, GFAP, GFM2, GGCT, GLRX, GOT2, GUF1, H2AC20, H2BC21, H4C1, HADHA, HBA1, HBB, HNRNPA1L2, HNRNPA2B1, HNRNPC, HNRNPDL, HNRNPF, HNRNPH2, HNRNPH3, HNRNPK, HNRNPU, HRNR, HSD17B12, HSP90AA1, HSPA8, HSPB1, ILF2, IQGAP1, ITGA3, JUP, KATNA1, KPNA2, KRT1, KRT10, KRT14, KRT15, KRT16, KRT17, KRT2, KRT23, KRT4, KRT5, KRT6A, KRT6B, KRT7, KRT73, KRT77, KRT78, KRT80, KRT9, LACRT, LCN1, LDHA, LGALS7, LIMA1, LMNA, LRRC59, LTF, LYZ, MAP1B, MBP, MCCC1, MDH2, MMP14, MT-CO2, MYH10, MYH14, MYH9, MYL6, MYO1B, MYO1C, MYO1E, NECAB3, NEFL, NES, NONO, NUCLEOLIN, OCIAD2, OPRPN, OSBPL8, PABPC1, PC, PCBP2, PDIA3, PGAM5, PIP, PKM, PLEC, POF1B, POTEE, PRDX1, PRSS1, PRSS3, PTPMT1, RACK1, RAN, RBM39, RPL10A, RPL10L, RPL11, RPL12, RPL13, RPL14, RPL15, RPL17, RPL18, RPL19, RPL21, RPL23, RPL24, RPL27A, RPL28, RPL29, RPL3, RPL4, RPL6, RPL7, RPL7A, RPL8, RPL9, RPLP0, RPN1, RPN2, RPS14, RPS15A, RPS16, RPS19, RPS2, RPS20, RPS23, RPS25, RPS3, RPS3A, RPS4X, RPS5, RPS6, RPS7, RPS8, RPS9, S100A7, S100A8, S100A9, SAMM50, SBSN, SCAMP3, SERPINA12, SERPINB12, SERPINB3, SFPQ, SFXN1, SFXN3, SLC25A12, SLC25A3, SLC25A5, SLC25A6, SPATA31H1, SRSF1, SSR1, STT3A, SYNCRIP, TBL2, TFRC, TGM1, TGM3, TMEM33, TMOD3, TPI1, TRAP1, TRIM25, TSLIG3A, TUBA1A, TUBA4A, TUBA4B, TUBAL3, TUBB, TUBB2A, TUBB3, TUBB4B, TUBB6, TUFM, TXN, UBA52, UQCRC2, VDAC1, VIM, XRCC5, XRCC6, YBX1, YWHAZ, ZDHHC12

Column: ADVS-9999-e77536-s001.xlsx-Table_S5-Unnamed_1
Genes (92): ACTA1, ACTB, ALB, ALDH5A1, ANXA2, ARG1, ASPRV1, ATP5F1A, ATP5F1B, AZGP1, BLMH, CALML5, CASP14, CAT, CDSN, CLPX, CPS1, CSTA, CTSD, DCD, DSC1, DSG1, DSP, EEF1A1, ENO1, ETFA, FABP5, FLG, FLG2, GAPDH, GAPDHS, GFAP, GGCT, GSDMA, H2AC20, H2BC21, H4C1, HAL, HBA1, HBB, HRNR, HSPA5, HSPB1, JUP, KATNA1, KRT1, KRT10, KRT14, KRT16, KRT17, KRT2, KRT23, KRT5, KRT6A, KRT6B, KRT74, KRT77, KRT78, KRT80, KRT9, LACRT, LCN1, LGALS7, LTF, LYZ, MBP, MDH2, OPRPN, PC, PIP, PKP1, PRDX2, PRSS3, S100A7, S100A8, S100A9, SBSN, SDR9C7, SERPINA12, SERPINB12, SERPINB4, SPATA31H1, TGM1, TGM3, TPI1, TUBA4A, TUBA4B, TUBB2A, TUBB4A, TXN, UBA52, VIM

Column: ADVS-9999-e77536-s001.xlsx-Table_S5-Unnamed_2
Genes (186): ABCB1, ABCF1, ACTR2, ACTR3, AHCY, ALDOA, AP2A1, ARF4, ARPC1B, ASH1L, ASPH, ATAD3A, ATP1A1, ATP5F1C, ATP5PO, CAPZA2, CAPZB, CCT6A, CERS2, CHCHD3, CKAP4, CLIC1, CNP, CORO2B, CS, CSE1L, CSNK2A1, CTTN, CYC1, DDOST, DDX1, DDX17, DDX3X, DDX5, DHX15, DHX9, DIRAS2, DNAJA1, EEF1G, EIF2S2, EIF4A1, ELAVL1, ERLIN2, ESYT1, FLII, FLNA, FUS, FXR1, GFM2, GLRX, GOT2, GUF1, HADHA, HNRNPA1L2, HNRNPA2B1, HNRNPC, HNRNPDL, HNRNPF, HNRNPH2, HNRNPH3, HNRNPK, HNRNPU, HSD17B12, HSP90AA1, HSPA8, ILF2, IQGAP1, ITGA3, KPNA2, KRT15, KRT4, KRT7, KRT73, LDHA, LIMA1, LMNA, LRRC59, MAP1B, MCCC1, MMP14, MT-CO2, MYH10, MYH14, MYH9, MYL6, MYO1B, MYO1C, MYO1E, NECAB3, NEFL, NES, NONO, NUCLEOLIN, OCIAD2, OSBPL8, PABPC1, PCBP2, PDIA3, PGAM5, PKM, PLEC, POF1B, POTEE, PRDX1, PRSS1, PTPMT1, RACK1, RAN, RBM39, RPL10A, RPL10L, RPL11, RPL12, RPL13, RPL14, RPL15, RPL17, RPL18, RPL19, RPL21, RPL23, RPL24, RPL27A, RPL28, RPL29, RPL3, RPL4, RPL6, RPL7, RPL7A, RPL8, RPL9, RPLP0, RPN1, RPN2, RPS14, RPS15A, RPS16, RPS19, RPS2, RPS20, RPS23, RPS25, RPS3, RPS3A, RPS4X, RPS5, RPS6, RPS7, RPS8, RPS9, SAMM50, SCAMP3, SERPINB3, SFPQ, SFXN1, SFXN3, SLC25A12, SLC25A3, SLC25A5, SLC25A6, SRSF1, SSR1, STT3A, SYNCRIP, TBL2, TFRC, TMEM33, TMOD3, TRAP1, TRIM25, TSLIG3A, TUBA1A, TUBAL3, TUBB, TUBB3, TUBB4B, TUBB6, TUFM, UQCRC2, VDAC1, XRCC5, XRCC6, YBX1, YWHAZ, ZDHHC12

Column: ADVS-9999-e77536-s001.xlsx-Table_S6-Table_S6_Marker_genes_in_each_MDM_subcelltype_by_scRNA-seq_analysis
Genes (237): ABHD17C, ACSL3, ACTN1, ADAM19, ADAM8, ADGRE5, ADM, ANPEP, APOBEC3A, APOE, AQP9, AREG, ARHGAP26, ASAP1, ATF3, ATP13A3, ATP1B3, ATP2B1, B4GALT5, BASP1, BCAT1, BNIP3, BST2, BTG1, BTG2, BZW1, C1QA, C1QB, C1QC, C3, CCL2, CCL3, CCL3L1, CCL4, CCL4L2, CCL8, CD109, CD300E, CD44, CD52, CD55, CD69, CD74, CD83, CDK14, CEMIP, COLEC12, COXFA4L3, CPD, CRADD, CRIP1, CSTB, CTNNB1, CTNNBL1, CTSB, CTSL, CTSS, CXCL10, CXCL5, DDX60L, DENND5A, DUSP1, DUSP2, DUSP4, ECE1, EFL1, EHD1, EIF2AK2, EIF2AK3, EML4, ENO1, EPSTI1, EREG, ERO1A, ERRFI1, ETS2, EXT1, F13A1, FAM107B, FBP1, FCGR2B, FCN1, FLNA, FNDC3A, FNDC3B, FOLR2, FOS, FRMD4A, G0S2, GADD45B, GAPDH, GBE1, GBP1, GPCPD1, GPNMB, GSTO1, HAMP, HCK, HERC5, HK2, HLA-DPA1, HLA-DPB1, HLA-DQA1, HLA-DQB1, HLA-DRA, HLA-DRB1, HPCAL1, HSPB1, IER2, IER3, IFI16, IFI27, IFI44, IFI44L, IFI6, IFIT1, IFIT2, IFIT3, IFITM3, IL1B, IL1RN, INHBA, ISG15, ITGAX, ITGB8, JARID2, JUN, JUNB, KLF2, LAP3, LCP1, LDHA, LDLR, LGALS1, LGMN, LRRFIP1, LY6E, LYZ, MACC1, MAMLD1, MAP2K1, MAP3K20, MAP4K4, MARCO, MCEMP1, MIF, MT1G, MT1H, MT1X, MT2A, MX1, MX2, NDRG1, NFAT5, NR4A2, NR4A3, NRIP1, NRP1, NUPR1, OAS1, OAS2, P2RY13, PADI2, PALM2AKAP2, PARP14, PDGFB, PICALM, PID1, PIK3CB, PLAC8, PLCB1, PLD1, PLIN2, PLPP3, PLTP, PPARG, PPIF, PRKCB, PTPN12, RAB11A, RETN, RGS1, RGS16, RIGI, RNASE1, RNF213, RSAD2, RYBP, S100A10, S100A12, S100A4, S100A6, S100A8, S100A9, SAMD9L, SDC2, SELENOP, SEMA3C, SERPINB2, SESTD1, SH3BGRL3, SLC25A37, SLC2A3, SLC43A2, SLC44A1, SLC9A9, SLCO2B1, SMAD3, SNTB1, SP110, SPP1, SRSF7, STAB1, STAT1, STXBP2, SULF2, TCF7L2, TCOF1, TEX14, TGFBI, TGM2, THBD, THBS1, TIMP1, TMTC2, TNF, TNFSF10, TNFSF13B, TREM1, UPP1, VCAN, VEGFA, WARS1, XAF1, ZEB2, ZFP36, ZFYVE16
